Paper: PMC10195679
Source: Rummagene, which extracts columns of genes from supplementary tables. Genes are given as human symbols even where the study used another organism, and not in the table's order.

Column: 41551_2023_1026_MOESM2_ESM.xlsx-ST1_Sequencing_primers-High-throughput_sequencing_primers
Caption: transfection in HEK293T cells containing the SCD mutation, reaching up to 58% efficiency (Fig. **1**)  Supplementary tables
Genes (5): DNMT1, EPHA8, HBB, RNF2, RUNX1
